Paper: PMC10038354
Gene lists read by software from the paper's tables and supplementary files (Rummagene). Names were converted to human gene symbols, whatever the organism studied; row order is not kept.

Column: oncotarget-14-28390.nxml--Subfamily
Caption: at their N-terminus by myristoylation, while the Ran family is not modified at all (**Table 2**)  The hypervariable region (HVR) sequence and PTMs of the G-proteins in this studyRASKRAS4aHRASNRASRhoRAC1CDC42Rab
Genes (8): AGFG1, CDC42, CDKN2A, HRAS, NRAS, RAC1, RAN, RHO

Column: oncotarget-14-28390.nxml--Sub_family
Genes (5): CDC42, HRAS, NRAS, RAC1, RHOD
